Paper: PMC9079696
Gene lists read by software from the paper's tables and supplementary files (Rummagene). Names were converted to human gene symbols, whatever the organism studied; row order is not kept.

Column: main.nxml--Unnamed_0
Caption: P-AscH-‘s impact on serum iron biomarkers, cytokines, chemokines and redox-species were correlated with PFS (**Table 3**)  Cytokines, chemokines, iron-related biomarkers and redox species in relation to progression free survivalCovariateCXCL8CXCL10CCL11CCL17CCL2CCL5CCL3CXCL9CXCL5CCL20CXCL1CXCL11IL-6IL-22IL-12FerritinIronIron saturationTotal iron binding capacityTransferrinCarbonyl4HNE3NT
Genes (14): CXCL9 IL6 CCL17 CCL3 CCL5 CXCL11 CXCL1 IL22 CCL11 CXCL5 CXCL10 CCL2 CCL20 CXCL8
